Paper: PMC11910575
Gene lists read by software from the paper's tables and supplementary files (Rummagene). Names were converted to human gene symbols, whatever the organism studied; row order is not kept.

Column: 41467_2025_57507_MOESM8_ESM.xlsx-Suppl_Data_6_WGS_muts-Gene
Genes (509): AAK1, ABCA1, ABCA13, ACSBG2, ADAM32, ADCY2, ADCY7, ADGRB3, ADGRD1, ADGRG7, ADGRL2, ADH1B, AJAP1, AK8, AKAP10, ALDH3B1, ANK2, ANKRD17, ANKRD50, ANO1, ANO2, AP1B1, APBA1, APBB2, ARHGAP26, ARHGEF10L, ARHGEF18, ARID2, ARL15, ARMH3, ASIC2, ASPSCR1, ASXL2, ATP11B, ATP13A4, ATP8B3, ATRNL1, ATXN1, ATXN2, AUTS2, B3GALNT2, B3GALT5, B3GAT2, BBS9, BCL11A, BCLAF1, BOP1, BORCS5, BRD1, BRSK2, C1orf105, C1orf94, C4BPA, CA10, CACNA2D3, CADPS, CADPS2, CAMKK1, CAMTA1, CARD10, CAST, CATSPER3, CCDC171, CCDC50, CCSER1, CD47, CDH12, CDH13, CDH18, CDH6, CDKAL1, CDYL2, CELF4, CERS3, CFAP54, CHCHD6, CHRM3, CHRNA2, CHSY3, CLCN6, CLIC5, CLSTN2, CLTCL1, CLVS1, CNBD1, CNDP1, CNGA3, CNGA4, CNIH3, CNTN3, CNTN4, CNTN5, CNTRL, COG5, COL4A3, COL4A5, COL5A1, COL5A2, COL5A3, COMP, COP1, CPA6, CPNE4, CPNE8, CPQ, CPS1, CPXM2, CREG2, CRY1, CSMD1, CST9, CSTPP1, CTNNA2, CTNND2, CUX2, CWC27, DAB2IP, DACH2, DCDC1, DCHS2, DDX42, DENND5A, DESI1, DGKG, DLG2, DLGAP2, DNAH1, DNAH14, DNAH17, DNER, DNM2, DOCK10, DOCK2, DPF3, DPP10, DRC10, DTNA, DTWD2, DYNC1I1, DYSF, E2F4, EDEM1, EDIL3, EGFR, EIPR1, ENOX1, ENTPD4, EPHA4, EPHA6, ERBB4, ERCC6L2, EXTL2, F13A1, FAM135B, FAM13C, FARP2, FBXL13, FCRLB, FIGN, FLRT2, FLT1, FLYWCH1, FOXJ3, FRMPD2, GAB1, GABRB2, GALNT13, GALNT17, GALNT18, GALNTL6, GGCX, GIPC2, GLI2, GLIS3, GLT1D1, GNAI1, GNG2, GNG7, GNPDA1, GPC5, GPC6, GPHN, GPR158, GRHL2, GRID1, GRIK5, GRIP1, GRK5, GRM7, GRXCR1, GSG1L, GYG1, HAPSTR1, HCLS1, HDAC4, HECW1, HERC4, HKDC1, HLA-E, HMBOX1, HNF4G, HNRNPA1L3, HNRNPF, HPSE2, HR, HS6ST3, HTR1F, IFTAP, IGFBPL1, IGSF11, IGSF21, INPP5A, IQCJ-SCHIP1, IQCM, ITGBL1, JAKMIP3, KAZN, KCNH1, KCNH5, KCNIP4, KCNJ4, KCNJ6, KCNMB3, KCNS3, KDM4B, KDM6A, KHDRBS2, KIAA1217, KIF18A, KIFC3, KIRREL3, KLHL29, KSR2, L3MBTL4, LAMA2, LDB2, LHFPL6, LIN7A, LMBRD1, LMNTD2, LMOD1, LMX1A, LNP1, LOC102723971, LPGAT1, LRBA, LRFN5, LRGUK, LRP8, LRRC7, LRRFIP1, LSAMP, LY86, LYPD2, LYST, MACO1, MACROD2, MAGEB16, MAML3, MAP2K6, MAP2K7, MAPKAP1, MARCHF1, MARCO, MAST1, MBOAT1, MCF2L, ME3, MED27, MEGF11, MICAL3, MINDY2, MLC1, MPP7, MRPS22, MTCL2, MTR, MTRR, MYH11, MYLK2, MYO18B, MYO19, MYO5B, MYT1L, NAALADL2, NCALD, NCAM2, NCAPG, NCKAP5, NDC80, NDUFAF3, NEBL, NEGR1, NEK4, NELL1, NELL2, NFIX, NKAIN3, NOL10, NPAS3, NPY1R, NR2C2, NR3C2, NRCAM, NRG1, NRP1, NRXN1, NRXN3, NTM, NTN1, NUP210, NUP85, NWD1, OLFM3, OPA1, OPCML, OPRM1, OR10A3, OR2T6, OR2Z1, OSBPL6, OSTF1, OXR1, OXSR1, P3H3, PACSIN1, PAG1, PALLD, PARD3, PARD3B, PARVA, PATJ, PCDH11X, PCLO, PCSK6, PCTP, PDE10A, PDE1C, PDE4B, PDS5B, PEAR1, PGK2, PGR, PHACTR2, PHC3, PIBF1, PIGP, PKP2, PLD1, PLD5, PLEKHA3, PLEKHM3, PLPPR1, PPAT, PPM1E, PPM1L, PPP1R3A, PPP1R42, PRDM16, PRDM6, PRELID2, PRKCA, PRKD1, PRKG1, PRKN, PSMD14, PTGFR, PTGFRN, PTK2B, PTPN14, PTPN4, PTPRD, PTPRK, PTPRR, PTPRT, PUM1, RARB, RASAL2, RASGRP1, RBBP6, RBFOX1, RCE1, REEP3, RETREG1, RFC3, RHOH, RIMS1, RNF150, RNF213, ROBO2, RP1, RPH3A, RPS6KA2, RPS6KA5, RPTOR, RRP15, RXRA, SASH1, SATB1, SBNO1, SCN2A, SCN8A, SCTR, SEMA3F, SEMA6D, SEPTIN7, SERGEF, SGCD, SGCZ, SHISA6, SHOC2, SHROOM3, SLC25A48, SLC35F3, SLC37A1, SLC4A10, SLC8A3, SLIT2, SMOC1, SNCAIP, SNTG1, SNX13, SORBS2, SORCS3, SOX6, SP140, SPAG16, SPAG4, SPATA17, SPMIP3, SPPL3, SRGAP2, SRPK1, ST18, ST6GALNAC3, STAC, STAMBPL1, STAU1, STK31, STK32A, STK39, SULF1, SULT1C3, SUPT20H, SV2B, SYN3, SYNJ1, SYT3, SYT9, TAFA4, TBC1D4, TCF12, TDRD10, TEX19, THSD4, TIAM1, TIPRL, TJP1, TMEM117, TMEM178B, TMEM181, TMEM232, TMPRSS11F, TMTC1, TP63, TRAPPC10, TRIM45, TRPC4, TRPM3, TRPM4, TRPM7, TSC2, TSPAN13, TTC29, TTLL11, TXNDC15, UBE2Q2, UBR5, UBTD1, UGGT2, USP10, USP12, VAV3, VEPH1, VPS53, VSTM2B, VSTM2L, WAC, WDPCP, WDR25, WWTR1, XCR1, XRCC4, XXYLT1, YWHAB, ZC3H13, ZCCHC7, ZMIZ1, ZNF317, ZNF570, ZNF592, ZNF595, ZNF609, ZNF638, ZNF804A, ZNF843, ZPLD1, ZSWIM4, ZYG11B

Column: 41467_2025_57507_MOESM9_ESM.xlsx-Suppl_Data_7_Targeted_NanoSeq-Gene
Genes (74): ABCA13, ADAM32, ALDH3B1, ANO2, AUTS2, B3GALNT2, CCDC50, CD47, CDH13, CDKAL1, CHCHD6, CHRNA2, CNBD1, COL5A1, CPNE4, CRY1, DOCK2, DYSF, FLYWCH1, FRMPD2, GAB1, GABRB2, GLI2, GRM7, HNRNPF, INPP5A, KCNH5, KDM4B, KHDRBS2, KLHL29, KSR2, LAMA2, LYST, MAP2K7, MEGF11, MPP7, MYO18B, MYO5B, NCALD, NDUFAF3, NEK4, NELL1, NPAS3, NR2C2, NRXN3, NUP85, OPCML, PDE4B, PIGP, PLEKHM3, PPP1R3A, PTGFRN, PTPRK, PTPRT, RCE1, RPS6KA5, SBNO1, SCN8A, SCTR, SEPTIN7, SP140, STAU1, SYT3, TBC1D4, TCF12, TMEM117, TMEM232, TMTC1, TSC2, TXNDC15, WDPCP, XCR1, ZNF317, ZNF843

Column: 41467_2025_57507_MOESM10_ESM.xlsx-Suppl_Data_8_Cancer_genes-ABL1
Genes (320): ACVR1B, AKT1, AKT2, AKT3, ALK, ALOX12B, AMER1, APC, AR, ARAF, ARFRP1, ARID1A, ASXL1, ATM, ATR, ATRX, AURKA, AURKB, AXIN1, AXL, BAP1, BARD1, BCL2, BCL2L1, BCL2L2, BCL6, BCOR, BCORL1, BCR, BRAF, BRCA1, BRCA2, BRD4, BRIP1, BTG1, BTG2, BTK, CALR, CARD11, CASP8, CBFB, CBL, CCND1, CCND2, CCND3, CCNE1, CD22, CD274, CD70, CD74, CD79A, CD79B, CDC73, CDH1, CDK12, CDK4, CDK6, CDK8, CDKN1A, CDKN1B, CDKN2A, CDKN2B, CDKN2C, CEBPA, CHEK1, CHEK2, CIC, CREBBP, CRKL, CSF1R, CSF3R, CTCF, CTNNA1, CTNNB1, CUL3, CUL4A, CXCR4, CYP17A1, DAXX, DDR1, DDR2, DIS3, DNMT3A, DOT1L, EED, EGFR, EP300, EPHA3, EPHB1, EPHB4, ERBB2, ERBB3, ERBB4, ERCC4, ERG, ERRFI1, ESR1, ETV4, ETV5, ETV6, EWSR1, EZH2, EZR, FANCA, FANCC, FANCG, FANCL, FAS, FBXW7, FGF10, FGF12, FGF14, FGF19, FGF23, FGF3, FGF4, FGF6, FGFR1, FGFR2, FGFR3, FGFR4, FH, FLCN, FLT1, FLT3, FOXL2, FUBP1, GABRA6, GATA3, GATA4, GATA6, GID4, GNA11, GNA13, GNAQ, GNAS, GRM3, GSK3B, H3-3A, HDAC1, HGF, HNF1A, HRAS, HSD3B1, ID3, IDH1, IDH2, IGF1R, IKBKE, IKZF1, INPP4B, IRF2, IRF4, IRS2, JAK1, JAK2, JAK3, JUN, KDM5A, KDM5C, KDM6A, KDR, KEAP1, KEL, KIT, KLHL6, KMT2A, KMT2D, KRAS, LTK, LYN, MAF, MAP2K1, MAP2K2, MAP2K4, MAP3K1, MAP3K13, MAPK1, MCL1, MDM2, MDM4, MED12, MEF2B, MEN1, MERTK, MET, MITF, MKNK1, MLH1, MPL, MRE11, MSH2, MSH3, MSH6, MST1R, MTAP, MTOR, MUTYH, MYB, MYC, MYCL, MYCN, MYD88, NBN, NF1, NF2, NFE2L2, NFKBIA, NKX2-1, NOTCH1, NOTCH2, NOTCH3, NPM1, NRAS, NSD2, NSD3, NT5C2, NTRK1, NTRK2, NTRK3, NUTM1, P2RY8, PALB2, PARP1, PARP2, PARP3, PAX5, PBRM1, PDCD1, PDCD1LG2, PDGFRA, PDGFRB, PDK1, PIK3C2B, PIK3C2G, PIK3CA, PIK3CB, PIK3R1, PIM1, PMS2, POLD1, POLE, PPARG, PPP2R1A, PPP2R2A, PRDM1, PRKAR1A, PRKCI, PRKN, PTCH1, PTEN, PTPN11, PTPRO, QKI, RAC1, RAD21, RAD51, RAD51B, RAD51C, RAD51D, RAD52, RAD54L, RAF1, RARA, RB1, RBM10, REL, RET, RICTOR, RNF43, ROS1, RPTOR, SDC4, SDHA, SDHB, SDHC, SDHD, SETD2, SF3B1, SGK1, SLC34A2, SMAD2, SMAD4, SMARCA4, SMARCB1, SMO, SNCAIP, SOCS1, SOX2, SOX9, SPEN, SPOP, SRC, STAG2, STAT3, STK11, SUFU, SYK, TBX3, TEK, TENT5C, TERT, TET2, TGFBR2, TIPARP, TMPRSS2, TNFAIP3, TNFRSF14, TP53, TSC1, TSC2, TYRO3, U2AF1, VEGFA, VHL, WT1, XPO1, XRCC2, ZNF217, ZNF703
